Paper: PMC12322043
Source: Rummagene, which extracts columns of genes from supplementary tables. Genes are given as human symbols even where the study used another organism, and not in the table's order.

Column: 41467_2025_62460_MOESM1_ESM.pdf-7-Cat
Genes (7): C2, C3, C4A, C5, C6, C7, C9
